Source: Rummagene, which extracts columns of genes from supplementary tables. Genes are given as human symbols even where the study used another organism, and not in the table's order.

Genes (12): ATF3, CAV1, DDIT3, GAPDH, HERPUD1, PAK3, PAK6, PDGFA, PDGFB, PDGFD, PIK3R3, TRIB3
Column: 10495_2024_1986_MOESM1_ESM.docx-0-Gene_name

Paper: PMC11550291
